Paper: PMC12420692 (part 5 of 5)
Gene lists read by software from the paper's tables and supplementary files (Rummagene). Names were converted to human gene symbols, whatever the organism studied; row order is not kept.

Column: 11060_2025_5151_MOESM1_ESM.xlsx-S_Table_20-S_Table_20_Summary_of_protein_group_collapsing_to_unique_gene_symbols_for_WHO_Grade_4_IDH-WT
Genes (1383): RAD23B TMEM109 ARPC4 PHGDH EHD2 CTSD ENPP6 ATP6V1E1 RPS19 ALDOC HNRNPK PLIN3 NDUFS4 UBE2N SYT2 TAGLN GBE1 RAC3 PABPC4 PSAT1 GSTP1 AHNAK ATP4A NUTF2 TMPO FABP7 MT1X DNM1L RCN1 CLTC TOMM70 AGFG1 ALDOB SUCLG1 AKR1B1 CKB CDK13 HM13 CNN2 MAP1A ILF2 DYNLL2 SF3B2 FKBP3 PKIB SERPING1 RUVBL2 SUB1 TUBA3E HNRNPA3 PLCD1 ABHD10 APEX1 SUMO2 C4BPA AKR7L ATP1A1 RPS3A HNRNPD TPM4 AP2S1 SERPINA3 HSP90AA1 RTN4 MAPRE3 USP5 NQO1 H3-3B STRAP RAB6A HEBP1 ABAT SEPTIN9 FBXO2 A2M MDH1 IDH3A NSFL1C NAPA SPTAN1 NCAM1 OGDH FKBP4 ATP5F1D CAST PRKAR2A PCBP3 NEDD8-MDP1 RAB10 RAP2A AK3 HMGB2 SRSF1 NUDC EEF1A1 UGP2 ACO2 COL4A2 LANCL1 RPL19 PTRHD1 COX4I1 RPL24 SFN RPL18 TMT1A DLD RPL38 ASPH ARL3 PSMC3 PFDN4 CRYL1 IMMT HSPA8 ERH EFHD2 NES ADPRS ACTC1 DUSP3 GPI SLC25A3 NNT KIF5B HNRNPM GLTP ETFA CYFIP1 H2BC17 CDK6 HSPA5 H2BC9 DNM1 ARPC3 HSD17B10 HIBADH PYGM TYMP GATD3 NEFL DNM2 YKT6 PKLR LUM ANK2 NDUFB11 TMSB4X HNRNPA2B1 DDX5 RPSA H3-3A SRP14 RHEB EIF5A2 PRKACA LGALS3 PCBP1 GDI1 VDAC2 PACSIN1 CNTN1 H2AC11 MBP RAB35 TWF2 SLC25A11 SLC25A4 ATP6V1B2 HNRNPCL1 ITGB1 AHSG RAB23 VAPB ANXA1 CA3 EIF5A ATP2B3 RPL6 RAB15 PPIAL4D SHMT2 HNRNPCL3 RAB11A B2M KHDRBS2 PURA PPP3CA H2BC18 TAF15 LRRC47 MARCKSL1 DDOST CDK14 ATP2B4 NDUFB3 TUFM UBE2L3 PPIAL4E HSPA1A H2AC21 TMED10 NAPG NEDD8 PPP1CA RAB2B C5 SEPTIN3 ACTN4 RALA ASRGL1 SEC23A ATP5ME RPL10A NONO RPL17 TUBB4A CDC42EP4 LMNA MOGS UBQLN2 CLTB TSG101 YWHAQ PSMA6 NDUFS3 RNH1 CALM1 ATP1B1 MVP CAPNS1 HSPA4 YARS1 MAOB PRDX2 DPP3 TXN RPL7A SAR1A RAB5A SPTBN1 GALK1 ATP5MC3 HNRNPA1L2 SIRT2 SNCB HINT1 RPS11 FGB HKDC1 APOD ACTN1 SERBP1 SIRPB1 ACAA2 LDHA CNDP2 REEP5 ACAT1 HACD2 RPS9 COPG1 DYNLRB2 RAB1A ADD3 DNAJA1 ALDH7A1 TFG HMGN4 NPM1 FLNB PSMD1 COPZ1 CYB5R3 FASN LAMTOR2 PFKP ADD1 NASP HNRNPA0 COL1A1 AZGP1 EIF4E CMBL H2AC20 PCBP2 RDX RPL35 BCAN UCHL1 TBCB HAGH RACK1 AFM ENSA ALDOA RPS2 MOG POTEE PRNP P4HB ENO3 FABP5 SEC22B HADH NDRG2 DNAJA2 RAP1B ENO2 EFTUD2 MAP4 EIF3J PFDN5 COX8A RSU1 H4C1 S100A1 RPS23 MDH2 CDK1 COL3A1 FKBP2 FIGNL1 CTNNA2 CD59 VPS35 PDHA1 H1-6 PGK1 RPS5 KHDRBS3 CAPZA2 COPB2 AKAP12 RPS8 SEPTIN11 PSMA1 NID2 TPI1 APOA2 SFPQ PDIA4 NME1 HPX CD14 THY1 VAPA GNG2 EHD3 PRDX4 DYNC1H1 CRYAB RBMXL1 SRP9 PPBP PAICS BLVRB PPIA DHX9 ATP2B1 EWSR1 H2AC4 CS CCT4 PFN1 FGG IDH2 HP1BP3 ATP6V1E2 RPS26 COMT RPS25 CCT2 HNRNPH2 CANX PRKCA HADHB PA2G4 PCBP4 POTEF PDIA3 C1QC ATP2A2 SBDS GNB3 SETSIP LAP3 MAP2 PPP3CB TTR PLP1 NDUFS1 HNRNPU NPTN CP MT1G ATP5F1B ETFB SSBP1 TGFBI MAPT ATP6V1G1 RPS27 HLA-C KHDRBS1 GNAO1 PSMA5 S100A11 PCCB PPP1CC SOD1 RAC1 GBP1 FGF1 RAD23A RPL9 MACF1 UBA52 SCARB2 HNMT GSTZ1 ATP6V1A DDAH1 PSMA8 CHI3L1 NT5E RAB14 HDGF TPPP3 PRMT8 TLN2 DNAJB11 CYFIP2 SELENBP1 GPX1 DYNC1LI2 SOD2 S100B MPO RAN CDK4 CA1 HMGN1 GNG7 PGAM4 PCMT1 ALCAM NDUFA2 RPS20 IVD COL6A2 IGLL5 SEC61A1 CTSB GNG12 SFXN1 MGST3 ATP1A2 SURF4 NSF RRBP1 RBBP4 HPCAL1 RNPEP DBNL S100A16 GSPT1 NPEPPS CAPN1 EEF1A2 APOC1 CAMK2D CLIC4 LDHC SEPTIN8 UBA1 HNRNPL PSAP NDUFV1 H2AC14 CAP1 RBMXL3 HK1 EPB41L3 SUMO4 PACSIN2 CD44 SLC25A22 ATP5F1A PHB2 KRT84 FGA RHOG ALDH1A1 SERPINF1 ORM2 COL1A2 TOMM20 PLS3 TMED2 PABPC1L CFL1 ANXA6 RPLP2 ISOC1 COL6A1 ALYREF H1-4 PRDX3 DLST FLOT1 H2BC12L DPYSL3 ANK1 LGALS3BP ALDH9A1 PDHB HNRNPH3 GNA11 GMFB ECH1 AP2A2 RPL23A SEC31A SERPINA2 CFB EEF1E1 OCIAD1 PLPP3 IMPA1 HNRNPUL2 AHCYL1 LRPPRC AFG3L2 LCP1 CKM ANKFY1 PSMC6 ATP5PD GRHPR AK5 RPL26L1 DECR1 RPS16 CKAP4 BGN CCDC90B SPTB RPL7 RPL13 ACTR1A IPO7 PGK2 S100A10 TLN1 SNRPD2 TCP1 RAP2B YWHAG YWHAH PTBP3 RANBP6 PEDS1-UBE2V1 HBD KHSRP RAB2A PTPRZ1 CKAP5 YBX1 HPCAL4 DEFA3 TAGLN3 CSRP2 KNG1 TPM3 HBG2 PSMD3 PSMC5 ATP2A3 UBC TNR MT3 PICALM CAMK2A GSN ATP6V1H COX5B ATP6V1C1 SPCS2 RAB8A PALM PGD INA COXFA4 KPNA4 BLVRA UBA6 PEPD CDK2 HSPB1 PGAM2 CCT7 PEBP1 SEPTIN14 U2AF1 HYOU1 HSPD1 H2BC3 S100A8 SSR1 VPS29 LUC7L2 ATP5F1C CEND1 ACTR3 F2 PPA1 ACTB C1QBP ARF6 CAPG PRKACB PSMC2 ACTR1B CDK18 PABPC1 REXO2 HSPE1-MOB4 RPS17 SEC61A2 PGRMC1 PKM TPT1 RPL32 SAR1B ACOT13 FAHD1 SH3BGRL MYL12A RPL14 LAMP1 SERPINB9 CAND1 GNAI1 TUBB6 LSAMP SCP2 COL5A1 LANCL2 CALML3 ANXA4 CDK9 PLEC RIDA RPS27L LDHB UBB RAB39A PTMS MT1H CHMP1A ATP5MK TKT CFH PTGES3 GET3 CALM2 H2AC6 APOA4 GOT1 STIP1 LRPAP1 UFM1 GOT2 CUTA PYGB CDS2 ACLY PON1 RPS18 GNAQ BSG PSME2 CALU KDELR2 SLC25A5 DDX19A ZNF648 ERLIN2 RHOJ CDK12 DBI TUBB8 H2AC7 CCDC124 COX7A2 PPIB OPCML C9 PPIAL4A ANXA5 ARHGAP1 BASP1 KPNB1 LTF UGGT1 TNPO1 CISD1 H2AC18 F13A1 MT1A MTHFD1 A1BG PRDX1 CCT5 APOE SLC1A3 EPPK1 KATNAL2 COL6A3 FIS1 TGM2 HNRNPDL ATIC ESD NDRG1 CTTN TUBB2A RHOC ENOPH1 GC ATP6V1G2 DDT RAB31 NDUFV2 MAPRE1 LRP1 VIM NAMPT TUBA8 RPS13 ALDH2 PHB1 VCAN DNM3 SERPINA1 H3-5 YBX2 CD99 VSNL1 MANF PABPC3 DLAT RANBP1 MAP1B MYH11 ANXA11 HSP90AB1 PAFAH1B2 GSTM4 DDAH2 GYG1 HSPA12A FAU FLNC ATP6V1D ARF4 GMFG RPL3 AK2 GLRX HMGB1 TUBAL3 ARF5 LETM1 NME1-NME2 GSTM5 ALAD PDAP1 HBA1 EIF2S3B PLG PGLS C3 RPL8 H2BC14 HBA2 EIF1AY PNP RPL28 TXNL1 LGALSL ITIH2 GNAL H2AC12 RTRAF CAT MARCKS PSMD14 RPL29 ACTN3 KDELR1 EIF2S1 PPP1CB H2BC15 TRIM33 CSTB LASP1 RPL11 ATOX1 AQP1 UBE2V1 HNRNPF MYH14 RAB22A PLP2 CRYZ ATP2A1 HIP1 GPD2 CRABP1 S100A6 EIF2S3 PRDX5 SYT1 S100A13 CLIC1 RPL12 GPM6A CNN3 PRDX6 CDK16 GSTM3 PGM3 GSTK1 MTURN RPL18A IGL STXBP1 TPD52L2 SERPINH1 PYGL SNCA ARF1 DENR PSMD11 STX1B PDCD6IP ANXA2 CD9 MAOA AGT RBMXL2 EIF4G1 VAMP2 GAP43 CDC37 OXCT1 SH3BGRL3 PSMB7 YWHAE VTN CAPZB TIMM13 CHMP4B SLC16A1 GPS1 CTSG FLOT2 PDIA6 EEF1G APRT SERPIND1 FKBP1A HSD17B12 GNAS RAB18 OXSR1 RUFY3 ANP32A OLA1 NAP1L4 TNPO2 CYB5B ACTR2 PGM1 GNAT2 RPL31 MAPK1 HNRNPCL2 HNRNPA1 MSN H2BC13 GPNMB ARF3 H2AC25 CAPZA1 EEA1 PSME1 PSMB6 POSTN SEC61G RPL13A TRIM28 ARPC1A DDX17 LPP SUCLA2 XRCC5 UQCRFS1 VDAC1 CTBP2 RPA1 WDR11 HP USO1 TALDO1 NDUFA11 HACD3 RUVBL1 RAB5C GDI2 CALD1 DARS1 RTN1 CTNNB1 DPYSL2 NME2 CBR3 AKR1A1 IPO5 ATP5MC2 LMAN2 CKMT1B H2AZ1 DCLK1 AK1 RPS7 RPS6 ACTN2 SSB TNC PPP2CB CRK H2AJ SLC25A12 FH RAB5B ENO1 HSD17B4 SLC3A2 ARHGDIA RTN3 PARP1 COX6C UQCRC1 ATP1A3 RPL26 APOA1 NEFH SYNGR2 RARS1 SRI KRAS SAE1 DCN RPLP1 HNRNPC WASL CDK15 TXNDC5 TUBB4B RO60 TUBB2B CYCS RAB7A RAB6C PRKDC ATP1B2 SH3GLB1 ATP1A4 S100A4 HLA-A PSMA7 RPS3 EPB41L1 SLC25A31 MYL6 RPS27A PPA2 APOC3 YBX3 ADH5 ANXA7 ARPC5 GCA MATR3 SLC1A2 TUBB3 SRSF3 SF3B1 ERLIN1 PFKM AQP4 COX5A CYRIB ALDH1L1 TUBA1B APEH H1-3 BCAP31 MYH10 PPP5C COX7C ITIH1 UQCRC2 U2AF2 GNAI2 NEFM EFEMP1 SLC25A1 FLNA LARS1 ITIH4 NUCKS1 SEC61B QKI NHERF1 GNAT1 AIFM1 DPYSL5 EMILIN1 DYNC1I2 PRMT1 ANP32B DAD1 RPL22 RBMX PAFAH1B3 ATP5PO RHOA GLS HSPE1 NARS1 ALDH6A1 CBR1 GAPDH GANAB NAP1L1 CFL2 TUBB BDH2 HSP90B1 RPS4Y1 CDK17 RAP1A PARK7 CALR H2BC5 CDK5 CRIP2 UQCRHL GLUL AGRN SNX3 GPD1L AP2B1 LGALS1 PGM2 PPIAL4C COTL1 BANF1 AKR7A2 U2AF1L4 HSPA6 KARS1 ARPC4-TTLL3 SCRN1 HBG1 DEFA1 MACROH2A1 UBE2NL EIF3H DPYSL4 CALM3 VCL SEPTIN6 GNB1 PGM2L1 COPB1 CIRBP ACTBL2 ACTA2 FARSA PSMD2 FKBP5 TMSB10 SUMO3 H2BC12 CLU PZP CDK3 RHOQ WARS1 CHMP2A RPL4 APOB C4A EEF1D ERP44 ALDH4A1 PFN2 GLO1 FDPS RPS14 H2BC1 RPN1 CDC42 PEA15 MGST1 RALY DES TAGLN2 GNAI3 ERP29 APMAP TIMM9 VPS4A FBN1 AP2M1 HMGA1 ELAVL1 SLC25A18 RPL30 CSRP1 H2BC11 JCHAIN NUCLEOLIN TPM2 GSTM2 CA2 OTUB1 PAK2 COPA SPTBN2 NNMT GFAP LAMTOR1 PHPT1 HNRNPH1 EIF5AL1 SYN1 RPL17-C18orf32 QDPR AHCY LMNB1 ILF3 ALDH5A1 H2BC21 HSPA2 GLUD1 ST13 HSPA1B CRMP1 SEPTIN7 ZYX ATP5MG SNRPA DYNLL1 STOM PTPA DCTN2 BIN1 EEF2 SLC4A4 SRSF5 ATP12A CLTA NTM HBE1 SACM1L EIF4H H2AX HEPACAM ACP1 RAB1B CADM2 FUS SLC1A6 C11orf58 PSMC4 MTPN VAT1 RPS4Y2 CST3 PFKL STX1A H1-5 IQGAP1 COX6B1 DDTL PTBP1 MAPK3 ARPC1B CNP ANP32E STMN2 TUBA1A MYL12B DDX39B CCT3 PRPH HPR RAB6B EHD1 AARS1 H1-2 TPPP CAPN2 GSTM1 MYL6B HSPG2 AFG2A LMNB2 H1-10 LMAN1 IDH1 PRKCSH CD47 CTNNA1 SYNCRIP TF GBP3 EPB41 RPL5 PTMA TARDBP PAFAH1B1 PGAM1 ALOX5AP CHCHD3 PSMC1 COL4A1 PPIF ACADVL VAMP3 RAP2C BZW1 RPL21 RTCB SH3GLB2 DYNLRB1 DDX39A HNRNPCL4 EPB41L2 AP2A1 GNB2 SEPTIN5 YWHAZ AP1B1 PPP2R2A COPS4 EZR MAT2A COL11A1 G6PD CTBP1 PPP2R1A TMEM205 SNRPE HBB GSTO1 ACTG2 IQGAP2 SARNP ASS1 CORO1B SNCG MYH9 IMPDH2 ANXA3 CAV1 H2AZ2 FABP3 UQCRB UQCR10 UBE2V2 CD81 SLC9B2 AHCYL2 SPP1 ATP5PB STMN1 ACTA1 KPNA3 SDHA MT2A MT-CO2 ERO1A RPS4X AHSA1 EPHX1 RPN2 H1-0 RAB8B RPL23 FARSB NAXE MXRA7 SLC25A28 G3BP1 CORO1A LAMC1 VDAC3 VCP RPL34 FHL1 SRSF7 TPM1 CPNE3 GLUD2 CLIP2 SND1 C4B GATM SIRPA ATP5MC1 GSS HADHA ITPA WDR1 CCT6B YWHAB RPL35A AK4 RPLP0 DDX19B SKP1 SET FN1 GLOD4 TMX1 HNRNPR CCT6A S100A12 CLTCL1 UQCRH EIF1AX FSCN1 HMGN2 ACTG1 GNAT3 CKMT1A XRCC6 HPRT1 ATP5PF H2AC1 RAB11B LTA4H PTGR1 HSPA9 ARHGDIB DSTN SERPINB1 CCT8 SERPINC1 CORO1C TUBA4A TXNRD1 MLEC SLC4A1 ORM1 CRKL SLC25A6 NACA ARPC2 HLA-B EIF4A1 ELOB PODXL RAC2 KTN1 PPP2CA
